Paper: PMC11997504
Gene lists read by software from the paper's tables and supplementary files (Rummagene). Names were converted to human gene symbols, whatever the organism studied; row order is not kept.

Column: mmc1.pdf-6-Gene; mmc2.pdf-16-Gene
Genes (10): GAPDH, CXCR2, S100A8, CD274, ARG1, CXCL2, IL1B, CEBPB, S100A9, CXCL3
